Paper: PMC10285227
Source: Rummagene, which extracts columns of genes from supplementary tables. Genes are given as human symbols even where the study used another organism, and not in the table's order.

Column: mmc1.docx-28-Unnamed_0
Caption: Supplemental Tables
Genes (18): AGPAT3 AGPAT4 AGPAT5 DDHD1 DDHD2 GPAM GPAT2 GPAT3 GPAT4 LCLAT1 LPCAT1 LPCAT2 LPCAT3 LPCAT4 LPGAT1 MBOAT1 MBOAT7 XPC
